Paper: PMC6678040
Gene lists read by software from the paper's tables and supplementary files (Rummagene). Names were converted to human gene symbols, whatever the organism studied; row order is not kept.

Column: jmedgenet-2018-105700supp001.docx-1-Gene
Genes (18): TSC2, FH, ERCC3, ATM, BRCA1, FANCA, MEN1, APC, TP53, CHEK2, BARD1, EXO1, XPA, PALB2, RAD51D, MLH1, FLCN, SDHB
